Paper: PMC11994452
Source: Rummagene, which extracts columns of genes from supplementary tables. Genes are given as human symbols even where the study used another organism, and not in the table's order.

Column: 44161_2025_626_MOESM3_ESM.xlsx-SupTable2-Supplementary_Table_2_Top_100_marker_genes_for_each_cell-type
Genes (932): INPP4B, TMEM132C, ITIH5, SGIP1, MRC1, LDB3, EYA2, CHST11, PALLD, CAT, SEC14L1, CALD1, ANKRD44, FBLN2, SAMSN1, CD44, PLCB1, SPECC1, VCAN, ABCC4, SLC39A11, SEPTIN7, RASGRF2, TNFAIP8, ITGA8, IL1RAPL2, RORA, STAB1, PALMD, DAAM2, SAMD4A, TACC2, GHR, CAMK1D, ID3, FOXC1, PMP22, NRG1, FABP4, FOXP1, LYN, SYTL3, MMRN2, PRG4, SPARC, MTSS1, ANTXR1, PFKFB3, BMP5, ALDH1A1, TPSB2, ASPH, MLXIPL, TM4SF1, TPSD1, PTPN22, HLA-A, MEF2C, CCNL1, CD74, ASTN2, PLP1, HLA-E, BMP2K, RPL28, LDLRAD4, CCND3, DGKG, DAB2, TRABD2B, IGFBP5, EPB41L3, ATM, ENPP3, MS4A6A, SYT4, EMCN, RYR2, TMTC1, MGST1, VKORC1L1, ADGRL4, LCP2, PPARGC1A, ATP6V0A2, CIDEC, ARHGAP25, PKHD1L1, STX3, SULF1, EEF1A1, CLEC2D, PCSK2, FIGN, MBNL1, ARHGAP31, FN1, HEG1, DCN, FLI1, DAPK2, SMAD6, SH2B3, OLFML2A, RALGAPA2, MTUS2, SLC19A3, ARHGAP44, POSTN, SMOC1, ID4, MRC2, ANGPTL4, IL18R1, LPAR1, OTOGL, CFH, CACNB2, CARD11, RAPGEF5, RIPOR2, CLMN, NFATC3, ELK3, PLCL1, KCNJ8, PRCP, ROR2, ARHGEF17, TPM2, ACER3, LRIG3, MCTP1, GRB10, MEIS2, NTRK3, IL10RA, CMYA5, PRKCA, NOSTRIN, SIK2, ANKRD1, CPD, ESAM, TNXB, CMIP, SASH1, PTPRZ1, PPP1R12A, GRIK3, P2RY14, CLEC14A, SKAP1, SGCG, CAMK4, CYP27C1, STAT3, EGFL7, CYBA, TSHZ2, NOTCH4, IKZF1, ARHGAP18, CRIM1, MECOM, SLC41A2, SETBP1, MGP, SOX6, EDNRA, GRK5, MYRIP, PCED1B, FABP5, SIGLEC6, ABHD5, SCML4, GLI3, EZR, ECHDC2, DOCK10, PDE7B, ANK3, CADM1, CD200, CACNA1C, SOX5, NRXN1, PTPRG, SAT1, PPP1R12B, MYBPC3, PREX1, ABI3BP, SLCO2B1, COL5A3, BNC1, GUCY1A2, SCD5, NCAM1, ANO5, PDE3A, NEGR1, CYTH1, COL5A2, DOCK8, IKZF3, CHL1, BICDL1, KCNIP2, RPL13, LHFPL6, IGFBP7, ZFHX3, MAMDC2, TPRG1, FASN, CD96, ALDH2, MYH6, MYOM1, AGBL4, VWF, RABGAP1, ROBO1, GBE1, ADGRG6, IQGAP2, TRIM55, MYLK, FHOD3, ACTN2, HLA-DRB1, HDC, CADPS2, SGK2, PLXNA2, GULP1, KCNQ1, OBSCN, PLAAT3, PRKD1, FGD5, SYNE1, GPC6, NCAM2, PPP2R5A, PRKG2, TSPAN11, DOCK2, FRYL, FBLN1, PTPRF, TTLL7, BTNL9, ESRRG, TMEM135, FMN1, CD93, EGR1, ADAMTSL1, PYHIN1, CD36, COL5A1, COL28A1, ARHGAP29, DMD, JAG1, EPHA3, FOXP2, KIRREL3, LIPE, ZFPM2, SLC8A3, XAF1, COL6A2, TFPI, STK10, MYOCD, ZNF385B, CXADR, ARHGAP22, MCAM, FAM13A, CORIN, MS4A4E, ITGB8, MAN1A1, HAS1, COL4A4, ACO1, EGFLAM, NBEAL1, PDE1C, MAP3K8, ITLN1, RASGEF1C, SAMD3, TMEM178B, ALOX15, CRYAB, NR4A3, PHLDB2, GATA2, ETS1, RNF213, CDC42SE2, ESR1, EPB41L2, MGAT4C, KAT2B, PRKAA2, GRIK2, CDH5, LGR4, STOM, LSAMP, UNC5C, CLDN5, MAF, PLXNA4, EPB41L4A, ACTA2, CYYR1, LYST, ZBTB7C, PDGFRA, PPP1R16B, ITGA11, MLIP, FPR3, PLIN5, LDB2, ARHGAP6, SYTL2, TMEM176B, PTGIS, GPR155, SRGN, F13A1, ELMO1, ZEB1, MMP2, KCNMB4, ERG, ADGRB3, DOCK5, ABCC9, C11orf96, SORCS1, TRHDE, ST6GALNAC5, PPM1K, ITGB4, SLC24A3, SNX29, COL6A1, ADIRF, PLCB4, NHERF2, ADGRL3, FRY, CCL5, BMPER, DNAAF9, TTN, SNTB2, NLRC5, AKNA, ELMOD3, MGLL, PDE4D, AFDN, MYOM3, FBXO40, ACSL4, STAT4, CCDC85A, RASGRP1, TACC1, ZNF536, CD163, SPARCL1, MYO1D, NAMPT, HLA-C, ABLIM3, COBL, HES4, SLC7A2, WNK2, ASPA, LAMA4, TGM2, PIK3R5, ARID1B, EPB41L1, HCK, FOXN3, MLPH, GNG2, SMCHD1, RDH5, PECR, RHOBTB3, TMEM108, KLHL23, TBX2, CDON, GUCY1A1, ASAP2, OGA, PNPLA2, CDH6, SH3RF1, SHISA9, COL8A1, CLU, GPM6A, RGS6, SIGLEC1, RELN, PDGFC, PDLIM5, CCNYL1, RERG, PDLIM7, MCTP2, APBB2, SMYD3, P2RX1, ATL2, FOSL2, GRK3, FLT1, MYPN, CCDC3, FRMD4B, NKAIN3, SORBS1, CORO1A, ANO1, ADGRL2, BMPR1B, NRG3, ADH1B, DAPK1, KLHL29, LILRB5, TBXAS1, EPAS1, LYVE1, RBPMS, RNF180, HPGDS, FREM1, COBLL1, ACACB, IRS2, SLC38A1, CDH13, CTSB, BICC1, COL1A1, A2M, NRP1, TECRL, MFGE8, CPA3, LMOD1, LAMA2, NAALADL2, DOCK9, APBB1IP, GFPT2, SPRED1, PRKX, ERBB3, PHACTR1, GYG2, TNIK, KCNMA1, AQP1, STXBP5, STK4, GMDS, PTPRM, SIPA1L2, ATP2A2, CCDC88C, RNF152, FOS, NAV1, SLC38A11, GSN, TRPS1, DLC1, C7, NFASC, RGS13, STARD13, DPP6, PXDNL, KCNMB2, LUM, FLNA, LAMC1, MCF2L, SLIT2, S100B, HIBCH, PID1, PCSK5, RNF130, CHRM2, NR4A1, PRKAR2B, FNBP1, PECAM1, PCDH7, PPM1H, NR2F2, KIAA1217, PCOLCE2, FLNB, SELP, TC2N, MAML2, ADGRF5, ITGA6, ATF3, STEAP4, KYNU, FILIP1, PLEKHG1, ADAP2, RBM47, SLFN12L, RBM24, PKP2, COL15A1, SERPINF1, CD2, RTN1, LRP1, KLF6, UTRN, ARHGAP10, LTBP2, COL4A2, ST6GALNAC3, ERV3-1, MYRF, HS6ST1, ITPR2, GRAP2, RBM20, RBPJ, PLIN4, TOX, NFKBIZ, CD9, FYN, PTGER3, HSPA12A, DST, RAB27B, SCN9A, SLC9A9, AKAP12, WT1, TLN2, IL7R, MYO1B, LNX1, KCNH8, F8, PAM, MYLK3, TLL1, RALGPS2, CMTM8, LRP2, PHLDB1, NPR3, KCNT2, NOTCH3, SLC1A3, GABRE, GALNT18, PRDM16, LPP, SLC12A2, GAS7, CD55, PDE3B, PDGFRB, PDZD2, INPP5D, RUNX1, GNA14, MDFIC, ELN, ABCA6, ERBB4, ST6GAL1, SRGAP2, RPS6KA5, EHBP1, DSTN, RCAN2, EPS8, ADIPOQ, SLIT3, LTBP1, VWA5A, ITGA9, DPY19L2, PRKG1, MAP1B, SLC18A2, ZFP36L2, PIK3R3, KALRN, LTBP4, DOCK11, DCBLD1, COL1A2, DISC1, SYNE2, ST8SIA1, CD247, CDH11, SLC39A8, CD226, SLC8A1, TBX5, MYL9, GPD1, MSRB3, ACSL1, PLS3, PKD1L1, ITGA1, C2CD2, SLPI, SH3KBP1, ABCA8, CD163L1, KLF12, PTPRS, SLC35F1, SEMA5A, PPP2R1B, FBLN5, SLC4A4, CYBB, PITPNC1, TTC39B, KIT, ZSWIM6, PLA2G2A, ID1, WIPF1, PPP2R5C, DOCK4, PLIN1, MSR1, C3, KANK3, ZNF831, APOL6, PPARG, HSPG2, RASAL2, GPAM, NALF1, RAPGEF1, NHS, GNAQ, ITK, ZNF117, SOX18, PCDH15, FGF14, HMCN1, SCARA5, EBF1, SYNPO2, ALPK2, EDIL3, MYO1F, AOAH, CYSTM1, LRMDA, AGAP1, RALYL, DENND2A, PTPRB, NFIB, WWTR1, COL14A1, PDE4B, PARP8, RGS5, TRDN, ARHGAP42, PDE1A, ARHGEF3, CPM, MS4A7, IFI27, TNS1, LEPR, CSF1R, PLXDC2, FAT3, NOX4, ALOX5, ADAMTS12, HPGD, SEMA3C, CDK15, BMX, RIPOR3, PRKCB, EBF2, NRXN3, AQP7, FBN1, RBMS3, SOBP, CADPS, MYOM2, EFNB2, TNNT2, DIPK2B, MATN2, ABCA10, PRKCH, LAMA3, NEURL1B, LGI4, FRMD3, IL1R1, ANK2, MTARC1, SULF2, SYNPR, FLRT2, PODXL, RHOH, RUNX3, CLDN1, EVL, SDK1, PTPRC, CIITA, LDLRAD3, FYB1, AKAP6, PTGS1, TENM3, FOSB, DCLK1, MYO18B, COL6A3, FRMD4A, PARD3, ZEB2, MAGI1, CDH19, EFNA5, FGD2, SELENOP, ST8SIA6, PDE4DIP, IRAG1, THEMIS, ECE1, LPL, MARCHF3, AP1S2, BACE2, RABGAP1L, VIM, SPRY1, COL12A1, RASSF8, SORBS2, ATG7, CHRM3, KCNJ3, PDGFB, FRMD5, MARCHF1, CFI, TAGLN, MS4A4A, ABCA9, ACVR1C, ALCAM, LMO7, ANO2, KRT19, NLGN4X, NLGN1, PDZRN3, ARHGEF7, WWC1, HDAC9, ENG, NCKAP5, TGFBI, DUSP1, COL21A1, HCLS1, RESF1, STK17B, SPTBN1, ATP10A, GUCY1B1, SHANK3, HRH1, PCNX1, NTRK2, TRERF1, FAM107B, SH2D3C, DPT, CDH2, ACSS2, NTM, FCGR2A, MPZ, CD53, BCL11B, ITGA4, BMP6, PTN, NTNG1, GINS3, FOXO1, FGF12, CALCRL, RPS6KA2, BTK, ACSM3, CCDC80, MYO5A, CAB39L, NEDD9, TMC8, NEBL, GPM6B, PRELP, PLA2G5, CAV1, FAM153A, MS4A2, CALB2, GREB1L, GLIS3, SMAP2, HLA-B, CDC42BPA, ITGAL, COL24A1, SGK1, MMP28, ANO6, CIDEA, ECSCR, NEXN, ATXN1, CTNNA3, CADM2, ARHGAP32, RAPGEF2, DTNA, CACHD1, COLEC12, BCL2, FER, DACH1, ADCY4, CYFIP2, ARHGAP15, ARAP2, TCF4, MYOZ2, ANKS1B, ITSN1, PIP4K2A, MAPK10, CYRIB, CGNL1, LVRN, MITF, PKP4, PTPRQ, ADAM12, LCP1, CPE, COLEC11, CST3, PRKCQ, B2M, WDFY2, XKR4, MAML3, SLC9C1, MYH11, SMOC2, SGCD, CCDC88A, TEK, PTEN, BNC2, CCSER1, PAQR5, SEMA3B, CFB, SCN7A, ATP8B4, TRAF3IP3, ARHGAP21, CARMIL1, PREX2, COL3A1, SYK, ITGA7

Column: 44161_2025_626_MOESM3_ESM.xlsx-SupTable3-Unnamed_1
Genes (531): NKX2-5, NKX2-3, FOXO6, NKX6-2, NEUROG2, YY2, DRGX, TBX5, EN2, KLF17, HIF1A, HOXD9, HSF4, POU2F1, FOXA3, CEBPE, JDP2, ESX1, MSX2, KLF14, BARHL2, TFEC, SPIC, ZIC5, GATA6, SOX8, HOXB5, JUN, SRF, HOXA7, ZNF274, ZNF449, GLI2, PLAGL2, KLF3, MSC, MEF2D, SOX15, NFATC2, DMRTA2, GATA3, SNAI2, RORC, TP53, MSGN1, BACH1, TFAP2C, FOXE1, MSX1, VSX2, HLF, ERG, TWIST1, NR2F2, ZBTB7C, SP8, HOXC10, SPI1, BATF, KLF10, FOXK1, MIXL1, LBX2, FEV, VAX1, OTX2, NR1I3, HOXD3, FOXC1, BARHL1, CEBPD, TFDP1, RELB, MAF, OSR2, TEAD1, LMX1A, CEBPA, PROX1, ATF7, IRF1, SNAI3, IRF5, RAX2, TBX19, HES1, ESR1, SIX2, ELF5, CREM, SNAI1, GATA5, PBX3, PDX1, MEF2A, DMRTC2, MEIS1, HEY1, PPARG, NFATC4, ETS1, HOXC13, ZNF282, ESRRB, RFX4, E2F4, ZIC4, IRF7, BHLHE23, THAP11, HOXB4, PAX6, MNX1, KLF4, EBF3, TBX4, BACH2, PPARD, GSX1, PKNOX2, ETV6, ISX, ZNF460, FOXO4, TBX21, ZBTB7B, POU4F2, FOXP3, ATOH7, CDX2, HLTF, NR5A1, NEUROD2, SCRT2, HOXA6, GMEB2, PAX9, TFEB, POU6F2, HES5, ETV4, ONECUT1, HOXA9, RFX1, E2F3, VSX1, RORA, LHX9, IKZF1, HSF2, ZSCAN4, POU1F1, TBX18, HOXC11, TGIF1, ZIC3, PHOX2A, FOXK2, TLX2, FOXN3, GATA1, FIGLA, HMBOX1, RAX, VEZF1, TEAD4, GRHL2, HNF1B, SOX2, NFIC, FOXA1, LHX1, KLF9, POU4F1, HINFP, GFI1, VENTX, ESR2, EHF, MNT, ETV1, ZNF682, FOXD1, HOXB2, USF1, HES6, OLIG2, LEF1, DBP, BARX1, MAFA, RFX2, SRY, REST, CREB1, MLX, GSC2, HOXD13, ZBTB12, TFCP2, PAX1, OSR1, MAZ, TFAP2A, ZNF410, ZBTB18, FOXO3, MYCN, NFAT5, NR2F1, HOXB7, HOXD11, RREB1, MGA, ZEB1, TBX15, IRF9, SP9, NR2C2, ATF3, NFE2L1, TBX2, DMRT3, ZKSCAN1, EMX1, POU3F3, SCRT1, SPDEF, PHOX2B, HOXC9, ZNF140, FOSL1, KLF2, STAT3, NKX2-8, SHOX, KLF13, FERD3L, NOTO, ELF4, THAP1, BCL6B, HOXD8, NR4A1, SP4, ZFP57, MEIS2, JUNB, EVX1, HOXD12, FOSL2, MYC, NFKB1, ELK3, ZNF148, DUX4, NFIA, ZNF354C, EN1, IRF3, ZNF341, ZNF16, POU4F3, POU2F2, RORB, NRL, SOX14, TCF3, MZF1, HOXB13, HAND2, ETV2, TFAP4, GBX2, HES7, KLF11, MYOG, TFAP2E, RFX7, ZNF75D, ATF4, GATA2, MEF2B, ZNF263, FOXC2, HNF4A, NHLH2, HOXA4, HOXA5, SP3, HOXB6, TCF7L2, NFYA, NFIL3, NFATC3, HNF4G, OLIG3, DLX6, TEAD2, CDX1, RUNX2, ASCL1, GRHL1, SOX10, ARNT2, PRDM4, ZNF317, MLXIPL, NFKB2, LHX5, FOXB1, MEOX1, CDX4, TCF7L1, NR3C1, ELF1, ZNF384, ZBTB26, TEF, THRB, FOXL1, TGIF2, FOXI1, POU3F1, ISL2, NRF1, SREBF1, SOX12, ZBTB33, CTCFL, POU5F1B, NHLH1, ETV3, CEBPB, RELA, ELK1, MYB, ZBTB6, PITX2, FOXP2, EGR2, NFATC1, IRF6, TBP, XBP1, GABPA, E2F7, FOXD2, FOXG1, TCF7, USF2, KLF5, GCM1, FOXH1, FLI1, MAFK, RUNX3, PROP1, LIN54, TBX1, HOXA2, PRRX1, GATA4, ZNF24, HOXC8, HIC2, OLIG1, MTF1, MAX, JUND, ELF2, PAX5, HOXB3, SIX1, SP1, PBX1, ELK4, GSX2, RHOXF1, HOXA10, MYBL2, TCFL5, HOXC4, TBR1, E2F2, ATF2, ZNF528, BSX, ZBTB7A, BARX2, EOMES, ZBTB14, RFX5, ETV5, NFYB, ZNF684, MXI1, NFYC, MYF5, MAFF, SOX18, SOX9, CENPB, TGIF2LX, NKX6-3, DUXA, LHX2, MYF6, ZNF740, ONECUT2, ESRRA, ELF3, HES2, OVOL2, ZKSCAN5, ETS2, SMAD3, RBPJ, NKX2-2, PAX3, SOX13, EGR3, IRF2, TCF4, NR3C2, EBF1, MEOX2, POU2F3, STAT1, PAX7, PKNOX1, SMAD5, PRDM1, LMX1B, ZNF136, MEIS3, EGR4, PLAG1, OTX1, MAFG, ONECUT3, HNF1A, SREBF2, FOXA2, E2F6, TEAD3, POU5F1, PITX1, KLF6, HOXD4, RXRB, RXRG, ALX3, MEF2C, NR1D1, PBX2, BHLHE41, SOHLH2, KLF16, HOXB8, SP2, ZFP42, HOXD10, E2F1, NR1D2, NKX6-1, NR4A2, HOXC12, TBXT, MITF, HSF1, ZBTB32, SOX21, POU3F2, CTCF, MSANTD3, POU3F4, VDR, GCM2, FOS, KLF15, ZNF135, NEUROD1, UNCX, HEY2, PITX3, BHLHE22, INSM1, MYOD1, HOXA1, BCL6, TGIF2LY, GBX1, DPRX, DLX5, RFX3, TFE3, SOX4, NFIB, ERF, YY1, HOXB9, ZNF652, GLI3, OVOL1, NFIX, CLOCK, TFAP2B, NR6A1, EMX2, GSC, IRF4, EGR1, RUNX1, IRF8, FOXF2, E2F8, SPIB, VAX2, NFE2, POU6F1, REL, BATF3, TBX3, HOXA13, TBX20, FOXP1, TBX6, ZIC1, BHLHE40, CEBPG

Column: 44161_2025_626_MOESM3_ESM.xlsx-SupTable5-Supplementary_Table_5_Left_atrial_appendages_sn-multiome_pseudo-bulk_differential_expression
Genes (215): BMP5, NFATC2, NAV3, DAPK2, SLC30A3, COX6A2, IGFBP7, BHLHE40, SPARC, MT2A, MFHAS1, TMCC3, CTSB, MYH6, SERPINE2, STK17B, TCAP, ASAP3, FGF12, FKBP5, TSPEAR, RYR3, RNF144B, PHLDA1, ITGA1, MXRA5, CMYA5, C8orf34, MAGI1, CFAP61, MAP2, MT-CO2, OAF, CPM, MT-CYB, HRC, TTN, SYNPO, ZNF232, NEBL, HHATL, ADAMTS5, CNKSR3, LDB2, S100A1, RPS6KA2, CPLX3, TENT5A, KLKB1, FABP3, ACSS1, FBN2, WNK2, STK32A, MYH7, FITM1, COL28A1, LDB3, FHL2, PIEZO2, EEF1A2, HLA-DRA, ADAM33, JAG1, ANKRD1, MYBPC3, MYOM2, CACNA1G, LRRC17, DSCAML1, RBM20, HDAC9, MT-ND2, GPX3, DES, GRIN3A, ETS2, CKM, TGFB2, VEGFD, SLC44A5, SORCS1, IL17RD, FRAS1, CD9, DMD, PPARGC1A, FAM184A, CDH2, SLC1A3, SLC25A4, DNM1, CACNA1C, UQCRB, MYL3, MYL7, TNNC1, NINJ2, FGFR2, CYP4V2, LDHB, GSG1L, APBB1IP, NRXN3, NOTCH3, TSC22D3, TSPAN5, ABCA8, DHRS9, NLGN4X, EEF2, RGS6, MT-ND1, PARM1, RYR2, CD200R1, MT-ATP6, SORBS2, CLSTN2, MCAM, ABCG2, DDIT4, GABRB2, POPDC2, LPL, GPM6B, MT-CO1, HSPB7, STON2, LAMA3, FN1, CDH13, CDH10, DGKB, FMOD, TPRG1, PLN, KALRN, IGFBP2, MBNL3, SLC27A6, FCGBP, STXBP6, COL3A1, MT-ND3, CD34, LGR6, MICAL2, ABCB1, CYP4B1, GALNT17, PROCR, DSP, FBXO32, ST6GALNAC5, SGK1, CNTNAP2, TNNT2, CD74, PDZRN3, ADPRHL1, ARID5B, PCDH15, DKK3, CCDC141, TANC1, SCN9A, TAGLN, NPPA, ASTN2, CTNND2, TNC, IGFBP5, PRKD1, MB, PER1, RNASE1, ADGRL3, NEXN, STEAP2, TNFAIP3, ZBTB16, CSRP3, RNF216, DIAPH3, STAT4, RAMP1, KLF15, MT-CO3, FGFBP2, EDNRA, OPCML, TLL2, EPHB2, KCNK13, SCARA5, NEB, FBXO40, CALM3, MT-ND4, MYOCD, COL1A2, CERS6, SORBS1, CADM3, ITGA8, STOX2, MAMDC2, ADAMTS19, FXYD6, ALCAM, PRKAA2, GFRA1, COX7A1, TNNI3

Column: 44161_2025_626_MOESM3_ESM.xlsx-SupTable8-Supplementary_Table_8_Genes_signature_statistics
Genes (167): GSG1L, AKAP3, DGKB, ACTA1, TRDN, S100A14, OTUD1, PTGFRN, GRIK5, FAM78B, SLA2, COL9A1, SUSD4, SOX15, IL1RAPL1, TLL2, PTPRO, CDH10, GPR18, CLNK, LARP6, KCNN2, PYGM, EPB41L4B, TMEM163, HCRTR1, ESRRB, PALLD, ADORA1, CADM2, RCAN1, TUBA3D, CREG2, LGI4, SH3TC2, RORB, NIBAN1, MASP1, HPR, TNNI1, CADM1, TRNP1, SYNM, SYNE1, PPM1L, RASL11B, DIAPH3, PTDSS1, HOPX, SNX22, SH3BGR, FLNC, DGKI, GAL3ST3, CAPN9, CHGB, ANKRD2, ZNF563, NPM2, ARG2, TCP11L2, ESR2, CXCR6, C22orf15, PXDNL, EGLN3, TENT5B, RGS6, ISOC1, GNG8, SYNPR, PGBD5, GALNT8, JPH1, ETV5, C4orf54, LAMB3, CDS1, LAD1, CNN1, CACNA2D2, GALNT16, LRRC49, TGFA, ABLIM3, LRRC9, SBK1, GALNT5, MRO, RRAS2, ANKRD23, COLQ, DIRAS3, FETUB, AQP4, FSTL3, NID1, CD27, CSDC2, EGFL6, SLC1A3, LRRC52, GADD45G, RGS9BP, CHADL, GPR85, RBM38, CALM3, ETV4, F5, USP28, TINAG, MYL2, XIRP1, GJD2, ANGPTL2, MCF2, KCNJ2, TIGIT, GRIA3, HBEGF, C1orf105, SNN, CHRNE, NEK5, KRABD3, YWHAQ, CCNJL, KCNK3, REC114, SCN10A, TSPEAR, PPP1R12C, CEMIP, CNKSR3, CAPN14, LHFPL1, ZNF536, AR, PDE8B, GRB14, FEZ1, METTL24, HCN4, C17orf107, GPR22, PHYHD1, KLHL41, NIPAL4, DNAJB5, SLC27A6, CDH17, ABCD2, SNAI3, CRIP3, MAL, EYA4, MTTP, TRIQK, FAM222A, RAB15, MSS51, CDCA2, ART5, KLRB1, RNF216, CHRND

Column: 44161_2025_626_MOESM3_ESM.xlsx-SupTable8-Unnamed_1
Genes (168): F5, ETV5, DUSP13B, METTL24, ESRRB, ESR2, ISOC1, DGKB, FSTL3, LRRC49, GPR85, GPR22, SLC1A3, LAD1, SNN, CHRND, HPR, RORB, JPH1, EYA4, CXCR6, REC114, MTTP, CD27, HCN4, GALNT16, TIGIT, GRB14, CREG2, SYNE1, NEK5, RASL11B, CADM2, MRO, FETUB, GAL3ST3, MASP1, TUBA3D, FAM78B, MSS51, MAL, ETV4, SYNPR, HOPX, PALLD, TRIQK, GADD45G, GNG8, CDH10, C4orf54, ANGPTL2, LRRC9, YWHAQ, TGFA, EGLN3, AR, HBEGF, CHGB, KRABD3, CDS1, DGKI, PDE8B, ZNF563, ART5, RBM38, GSG1L, FAM222A, SH3TC2, NID1, RAB15, SH3BGR, FLNC, PTPRO, KCNN2, RCAN1, SBK1, KCNJ2, KLRB1, FEZ1, HCRTR1, CRIP3, PPM1L, PXDNL, CDH17, LHFPL1, ABCD2, SNX22, TCP11L2, NIBAN1, OTUD1, CHRNE, ADORA1, RGS9BP, SLA2, NPM2, TINAG, PYGM, SYNM, KCNK3, TENT5B, GPR18, CACNA2D2, CLNK, DNAJB5, TRDN, PPP1R12C, C22orf15, ANKRD2, GRIA3, AKAP3, MYL2, SUSD4, LRRC52, NIPAL4, C1orf105, MCF2, PHYHD1, DIAPH3, CAPN14, CAPN9, TMEM163, COL9A1, ABLIM3, GJD2, GRIK5, PTDSS1, CEMIP, IL1RAPL1, CNN1, ANKRD23, LARP6, EPB41L4B, PTGFRN, CADM1, SCN10A, TRNP1, EGFL6, TSPEAR, ARG2, CDCA2, CHADL, CCNJL, KLHL41, RNF216, DIRAS3, GALNT8, ZNF536, COLQ, TNNI1, CSDC2, USP28, LAMB3, CALM3, CNKSR3, PGBD5, SNAI3, TLL2, LGI4, RGS6, SLC27A6, S100A14, ACTA1, SOX15, GALNT5, C17orf107, AQP4, RRAS2, XIRP1

Column: 44161_2025_626_MOESM3_ESM.xlsx-SupTable9-Supplementary_Table_9_AF_signature_UP_genes_specificity_across_comorbidities_and_cell-types
Genes (53): COLQ, MCF2, CD27, YWHAQ, CRIP3, TMEM163, CXCR6, RASL11B, TCP11L2, DIRAS3, SYNE1, KCNK3, C22orf15, CEMIP, KCNJ2, TIGIT, MASP1, CALM3, PDE8B, SNAI3, TGFA, LAMB3, SYNPR, CHRNE, LHFPL1, DGKI, CAPN14, CDS1, PTPRO, TINAG, CHGB, NEK5, CLNK, ETV5, GPR18, RCAN1, ANGPTL2, ETV4, ESRRB, KLRB1, EGFL6, FETUB, DIAPH3, SLA2, RNF216, LRRC52, C17orf107, TRIQK, PGBD5, F5, PPP1R12C, METTL24, GALNT5

Column: 44161_2025_626_MOESM3_ESM.xlsx-SupTable10-Supplementary_Table_10_Bulk_RNAseq_AF_signatures_correlation_with_transcription_factor_accessibility_and_expression_in_cardiomyocytes
Genes (657): HOXD9, DLX3, OVOL2, LIN54, GLIS3, HIF1A, SP1, NR1I3, TAL1, PAX3, KLF6, REST, GMEB1, NR2E3, GATA1, TGIF2LX, FOXP1, PLAGL2, ISL1, KLF10, RXRG, MSX1, ZNF281, ZEB1, ALX1, ALX3, SOX13, IRF7, MYCN, FOXE1, BARHL2, ATOH7, PPARD, OLIG1, TFAP2C, DRGX, TCFL5, CDX2, DUXA, OSR2, FOXA1, NFAT5, NKX2-8, SOHLH2, CREB3L1, FOXO1, KLF9, GSC2, NKX6-1, MZF1, MAZ, SP4, NFATC4, HES6, PRRX2, EMX2, IRF9, NKX6-2, SRY, BHLHE40, MYF6, RORB, PAX4, ZBTB12, TBX19, FOXI1, ZBED1, CTCF, MNX1, TFAP2A, POU3F1, LMX1B, GLI2, RARA, CDX1, POU4F1, TF, PBX3, PAX7, E2F6, HOXB9, RFX3, FOXH1, PPARA, SP8, BARX2, HESX1, CUX2, TFAP2B, NR5A2, VSX2, TBX21, MEIS3, NR3C2, NFIB, ARGFX, KLF4, MEF2A, MYC, HOXA5, ASCL2, MTF1, MAF, PAX5, ELF3, PITX3, HOXB5, HOXD11, SOX14, XBP1, PAX9, SCRT1, ATF2, ASCL1, CDX4, ETV6, NKX2-2, PHOX2A, ZNF282, POU4F3, NFIX, OSR1, GFI1B, ZNF263, FOXP2, DMRT3, TBX4, KLF3, MAFF, KLF14, ETS1, HEY1, RARB, DBP, SOX5, VAX2, LHX4, SOX18, SPIC, ZNF528, ZNF274, SOX6, PDX1, ZFP42, GLIS2, HOXA9, TEAD2, POU1F1, NFE2L1, SHOX, KLF17, SPI1, NR5A1, SOX11, CUX1, SNAI3, DPRX, LHX8, EGR1, E2F8, NFKB1, EGR2, SOX12, NFYB, HOXA1, HSF4, BATF3, AHR, ARNT, POU6F1, RFX7, SCRT2, TBX20, NEUROG2, TWIST1, MAFK, DLX5, GSC, TCF4, FOXB1, NR4A2, ONECUT2, LHX3, VDR, ZNF652, POU3F3, FOXO3, HNF1A, RBPJL, TCF3, MEIS2, LBX1, ATF1, KLF13, HMX1, IRF8, SMAD2, TP53, HOXD3, NR6A1, LHX1, ZNF140, NEUROG1, ZNF449, KLF11, BACH1, TBXT, BACH2, ELF4, HOXC12, GRHL2, HOXC10, GSX1, HAND2, RUNX2, HOXB3, MGA, PRRX1, ZBTB14, WT1, STAT6, SHOX2, ESX1, ZBTB7B, KLF2, PPARG, DLX1, ZBTB7C, BHLHE23, ZNF136, IKZF1, STAT3, SIX2, STAT4, NR2F1, FOXL1, HOXB2, THAP11, EGR4, PRDM15, RFX1, ATF6, ZNF143, E2F3, IRF6, YY2, HNF4G, EN1, VENTX, FOXD1, NEUROD1, HOXA6, MEF2D, NR3C1, HLF, CEBPG, FOXC1, PKNOX1, HES7, FOXK1, ARID3B, MNT, NRL, RAX, TP63, HOXA11, MEF2C, FERD3L, MAFG, IRF4, NKX2-3, ZNF410, ISL2, ETV2, ARID3A, CREB3L2, RXRA, OLIG3, POU2F2, SOX8, EMX1, ATF3, HNF1B, POU5F1B, THAP1, NR2E1, FOXF2, ESRRB, HOXB4, MYF5, LHX2, GATA5, TCF7, BCL6, SOX9, GFI1, DDIT3, MYOG, TBP, SPZ1, PAX2, SPIB, USF2, TBR1, STAT5A, GCM1, HOXD12, HOXA13, NKX3-2, POU4F2, HOXC9, POU2F3, PAX1, FOXJ3, RFX4, LEF1, RUNX1, TP73, E2F1, DLX4, NFE2L2, IRF2, RORC, TEAD4, ZBTB6, MITF, GATA2, TGIF2, GABPA, MECOM, NOBOX, OTX1, HMX2, PKNOX2, RHOXF1, MLX, PITX1, HOXC4, HES5, ETV1, IRF1, DMRTC2, OTX2, TCF7L1, ZNF75D, ZBTB26, NR1I2, MEIS1, GATA3, ZKSCAN1, LBX2, SOX2, KLF5, NHLH2, EVX2, ZNF317, IRF3, EGR3, HINFP, TFEC, IRF5, DLX6, KLF16, MEOX1, CEBPD, FOXO6, CREB1, TBX6, HSF1, ATOH1, RBPJ, DUX4, SOX1, DMRTA2, PRDM1, SIX3, POU6F2, DLX2, CTCFL, OLIG2, MSANTD3, MYBL2, HOXD8, NPAS2, NFIA, NR2F2, ZNF24, E2F2, HOXB13, MSC, NR4A1, GBX2, RORA, STAT2, HOXB6, CEBPE, TFDP1, ONECUT1, FOXK2, ELF5, MXI1, ZFP57, ELK1, BHLHE22, TBX1, HOXB7, VAX1, EBF2, ZBTB33, GBX1, USF1, ELF2, TGIF2LY, HMBOX1, FLI1, TFAP2E, VEZF1, HOXA4, EBF1, HSF2, SP9, NR1D1, CREB3L4, FOS, GRHL1, HEY2, FOXD3, PTF1A, HIC1, GLI3, RFX2, FOXQ1, ZNF16, NR2C1, NFATC3, TWIST2, GLIS1, EBF3, ZBTB18, NFATC2, REL, GSX2, FOSB, ETV5, GATA6, PRDM4, SOX15, TBX18, FOXJ2, PLAG1, TEF, TBX2, ZIC3, CENPB, RFX5, CLOCK, CEBPA, FOSL2, SIX1, NKX3-1, DMBX1, NFIL3, POU5F1, MLXIPL, FIGLA, CREM, MSGN1, ZIC5, BATF, SREBF2, LHX5, NFIC, SREBF1, TLX1, FOXG1, E2F4, NHLH1, ISX, GMEB2, OVOL1, ZIC4, ERG, ZNF382, FEV, FOXA3, YY1, KLF1, TLX2, GCM2, PROX1, ATF4, ESR1, MAX, ZNF384, RARG, TFE3, MYOD1, TEAD1, STAT5B, HAND1, ELK4, E2F7, MEF2B, SOX10, PROP1, ZIC2, VSX1, EOMES, SP2, LHX9, NFE2, SOX4, ZKSCAN5, SOX3, HMX3, PLAGL1, ARX, FOXP3, NFYA, BHLHA15, FOXD2, TGIF1, ELF1, HOXC11, HIC2, SMAD4, NR1H4, ARNT2, CREB5, HOXD13, EHF, RELA, HOXA10, KLF15, SMAD3, FOXF1, POU3F4, NRF1, PBX1, CREB3, POU2F1, EN2, RREB1, CEBPB, BARX1, SRF, TBX15, NR2C2, SMAD5, JUNB, SOX17, SNAI2, SP3, NKX2-5, MYBL1, MEOX2, TFCP2, SNAI1, ATF7, HOXA7, PBX2, SPDEF, BMAL1, ESR2, NR2F6, ZSCAN4, SOX21, POU3F2, NKX6-3, MLXIP, TBX5, TFEB, ETV4, ONECUT3, ETS2, JDP2, TBX3, ERF, LMX1A, ZNF135, HLTF, UNCX, HOXD10, PAX6, BCL6B, GATA4, FOXO4, JUN, ZNF684, NOTO, DMRT1, FOXC2, NR1D2, ESRRA, RAX2, CRX, ETV3, TEAD3, ALX4, FOXN3, THRB, ZNF341, BSX, STAT1, ZNF354C, PITX2, FOSL1, BARHL1, ZIC1, MSX2, PHOX2B, ZNF740, MAFA, HOXC13, NFYC, MAFB, ESRRG, JUND, KLF12, HES1, ZFX, HNF4A, HES2, MYB, HOXD4, HOXA2, ZNF423, FOXA2, LHX6, ZBTB7A, RELB, HOXB8, EVX1, ZSCAN29, INSM1, TCF12, NFKB2, ZBTB32, ELK3, NR1H2, TCF7L2, RUNX3, NFATC1, MIXL1, FOXL2, ARID5A, TCF21, BHLHE41, NEUROD2, NR1H3, ZNF682, TFAP4, HOXC8, RXRB, ZNF148, ZNF460, AR

Column: 44161_2025_626_MOESM3_ESM.xlsx-SupTable10-Unnamed_2
Genes (646): ELF2, FOXC2, VAX1, HNF1B, VSX2, TBX21, SNAI2, POU6F2, MYC, FOXI1, NR4A2, GATA3, FOXO6, HOXC4, NR3C1, MYCN, HOXA4, BARHL2, HOXC8, TCF12, ATF4, EBF3, NR2F1, HOXB8, STAT6, SOX9, SMAD5, SIX3, SP8, MIXL1, IRF6, ZNF317, FERD3L, FOXB1, FOXJ3, ISL2, MAFG, RAX2, ALX4, ZNF75D, DLX6, ZFX, HIC1, ATF2, SHOX2, HOXD11, JUN, NPAS2, FOXJ2, ZSCAN29, SPIB, RFX7, OLIG1, ZBTB7A, MAZ, RELA, ASCL1, KLF10, ZIC1, DPRX, IRF7, NFAT5, HOXB13, HIC2, MLX, ATOH7, ISX, HMX1, SOX4, POU4F3, MSANTD3, ZKSCAN1, YY1, KLF15, SOX21, PAX6, MEIS3, HSF1, KLF3, TCF21, RAX, USF1, FOXA1, EVX1, GCM1, FOXO3, PLAGL2, ZNF354C, SOX6, SP1, PAX4, SOX18, OSR2, HMX3, ETV2, GLIS1, UNCX, OVOL2, MEF2C, ZNF135, HOXD4, POU5F1B, GATA5, PBX1, CEBPB, THAP11, KLF6, NR6A1, SMAD4, ASCL2, DLX4, NFIB, TFAP2A, HOXA5, BCL6, FOXK1, NFYB, DUX4, RUNX3, MAFA, LBX2, MYOD1, PRRX2, CDX2, RXRG, ZNF140, HOXA6, NKX6-1, BSX, RFX5, POU3F1, ONECUT2, GLI2, NFATC3, ZIC4, MSX1, TCF7L1, ELK1, MSGN1, ISL1, DMRT1, MZF1, TFCP2, HOXD13, PAX9, KLF1, SREBF2, TBX18, MYBL2, GCM2, ATF1, MYOG, SHOX, RHOXF1, ZNF740, HOXC11, E2F6, ZBTB18, PRRX1, HEY2, GATA2, IRF2, GMEB2, ZNF460, DMRT3, PAX5, TFE3, ZFP42, EOMES, ETS2, BACH2, BCL6B, CDX1, HAND2, CREB3, NKX2-2, ZNF341, GATA1, ARNT, LHX5, HES1, HES2, KLF2, ZEB1, NFIA, KLF11, POU2F3, PBX3, PKNOX1, SOX12, CTCFL, NKX3-2, ELF1, NHLH1, ZNF410, ZNF148, MAFF, MEOX1, VEZF1, STAT1, FOXH1, TGIF2LY, PAX2, E2F3, IRF8, CEBPE, GATA6, BHLHE23, BHLHE22, HOXA7, WT1, EGR2, NFE2, HLTF, NEUROD1, NFE2L1, MSX2, HESX1, HOXD9, BHLHE40, LMX1B, FOXL2, RELB, NEUROG1, BARHL1, LHX6, KLF17, ZNF449, NFYC, RARA, HOXC13, TGIF2LX, TBR1, NKX6-3, EMX2, NR1D1, PRDM4, ESRRA, ZNF384, NR5A2, NR1D2, FOXC1, ZIC2, LIN54, ATF3, PRDM15, SRF, REL, MGA, ALX1, NKX3-1, LBX1, ZSCAN4, IKZF1, GLI3, GMEB1, NFKB1, ZNF24, GATA4, FOXO1, ELK4, PHOX2A, CREB3L2, SOX13, BMAL1, SCRT2, HNF4G, TGIF2, CEBPD, ELF5, ZNF382, CTCF, RREB1, TBX6, SOHLH2, OTX1, RORC, ELF4, PLAG1, MEIS1, HOXB5, DLX3, RBPJ, NR4A1, INSM1, NRL, SOX2, HNF4A, DMRTA2, MEF2A, TBX4, NKX2-3, USF2, GABPA, CREM, NR1I2, RUNX2, SOX1, SREBF1, IRF5, TWIST2, FOXA2, POU5F1, GRHL2, SOX14, LHX1, FOXA3, TFEB, SPZ1, SOX17, TFAP2C, RUNX1, KLF16, ZNF682, MYF6, E2F4, FOXP1, TEAD3, PBX2, TBX3, SP4, GSX1, STAT5B, PHOX2B, LHX9, RORA, HINFP, E2F7, ARID5A, OVOL1, NEUROD2, CENPB, NHLH2, MLXIPL, HNF1A, OLIG3, HOXB3, ARID3B, ZNF423, MNT, DLX1, HOXC12, HES7, DLX2, ZNF282, HOXA11, ESX1, HOXD10, STAT5A, HOXD3, EHF, TBP, ARX, CUX1, POU4F2, TBX20, IRF4, KLF12, ETV3, NFATC4, MEF2B, RBPJL, KLF4, HOXC9, CLOCK, SCRT1, TBX2, RFX3, ZNF684, NR2E1, MYB, FOXL1, TCF7L2, PITX2, AR, DUXA, NFIC, ETV5, ESRRB, FOXF2, HOXA2, GFI1, SNAI1, TFAP2E, SOX11, BATF3, ALX3, HES5, NKX6-2, LMX1A, SIX2, TEAD1, SP2, TP53, MEIS2, ETV6, FIGLA, NFYA, ZBTB26, MSC, POU3F4, TCF7, MAFB, PPARG, DMRTC2, HLF, HOXA10, HOXA13, KLF5, CREB3L4, TBX1, HMBOX1, VDR, BACH1, TBX5, POU6F1, RFX1, TBX15, FOXD1, ARNT2, THRB, KLF14, PAX7, BARX2, ZFP57, VSX1, FOSL1, GSC2, MITF, KLF13, ETV4, MEF2D, TLX2, EN2, NR2E3, PTF1A, STAT4, GBX2, GSC, ETS1, ARID3A, ERF, JDP2, POU3F3, PROX1, RFX2, PROP1, NFATC2, CREB1, LEF1, ZBTB33, CDX4, JUND, FOXN3, LHX4, NR2C1, LHX2, NR2F2, OSR1, YY2, PKNOX2, FOXP3, NR3C2, HOXB6, NRF1, SP3, TP73, ZNF281, FOXO4, SOX10, ZNF136, FLI1, CRX, OTX2, PRDM1, RARB, EN1, SOX5, ZNF274, HEY1, TEF, NFIX, LHX8, STAT3, LHX3, IRF9, CUX2, HOXB7, TBX19, PITX3, ZNF143, MAX, GLIS3, SNAI3, HOXB2, MAFK, SPI1, EGR1, TP63, ARGFX, NEUROG2, HSF2, ZNF16, FOXP2, ZIC3, SOX15, TEAD4, TCF4, EBF1, POU3F2, RARG, NFKB2, HOXA1, ATF6, EVX2, EMX1, ATOH1, GBX1, TCFL5, FOXD3, TWIST1, NOBOX, MYBL1, PDX1, MECOM, VAX2, GSX2, EGR4, STAT2, SPDEF, ZKSCAN5, ZBTB6, TFEC, SIX1, E2F2, ELK3, TCF3, ERG, NR1H4, ZBTB14, SPIC, NR1I3, ESRRG, SRY, FOS, FOXE1, TFDP1, FOXG1, FOXF1, DMBX1, TFAP2B, GLIS2, GFI1B, ZBTB7C, CEBPG, HOXC10, THAP1, MEOX2, RORB, ESR2, PAX3, IRF3, CREB5, BARX1, HOXB4, MXI1, NR2C2, DBP, CEBPA, VENTX, NOTO, HMX2, FEV, ELF3, TBXT, ZBED1, RXRB, FOXD2, OLIG2, ZIC5, CREB3L1, IRF1, ZBTB12, HOXA9, E2F1, MNX1, PPARD, PLAGL1, ZNF263, TEAD2, POU1F1, PITX1, ONECUT3, POU4F1, KLF9, ONECUT1, FOXK2, GRHL1, ZBTB7B, E2F8, BATF, SP9, POU2F2, PAX1, HES6, BHLHA15, NR5A1, TGIF1, HSF4, NR2F6, XBP1, HOXD12, NKX2-8, JUNB, NFIL3, ATF7, ZNF652, SOX3, HIF1A, ZBTB32, MTF1, ESR1, RXRA, FOXQ1, HOXD8, FOSL2, NFATC1, POU2F1, ZNF528, MYF5, DLX5, MAF, EBF2, SOX8, EGR3, RFX4, SMAD3, NKX2-5, ETV1, HOXB9, TFAP4, NFE2L2, DRGX, REST, MLXIP, BHLHE41
